Paper: PMC10083861
Gene lists read by software from the paper's tables and supplementary files (Rummagene). Names were converted to human gene symbols, whatever the organism studied; row order is not kept.

Column: openhrt-2022-002238.nxml--PC1
Caption: the total variance in the dataset. An overview of these PCs is presented in **table 4**  Principal components of serum biomarkers43%EPHB4IL-1RT2COL1A1GP6SELP–Negative regulation of extracellular matrix constituent secretionPositive regulation of apoptotic process involved in morphogenesisPulmonary valve developmentNegative regulation of cardiac muscle hypertrophyAortic valve developmentPC1 differentiates between patients undergoing ToF repair versus PVR(2.3±5.4 vs −4.3±5.7, p≤0.001)
Genes (5): COL1A1, GP6, IL1R2, SELP, EPHB4
